Paper: PMC10018481
Gene lists read by software from the paper's tables and supplementary files (Rummagene). Names were converted to human gene symbols, whatever the organism studied; row order is not kept.

Column: mmc6.xlsx-Sheet1-id
Caption: Multimedia component 6
Genes (472): A2M, ABCA6, ABCA8, ABI3BP, ABL2, ABLIM1, ACTA2, ACTN1, ACVR2A, ADAM12, ADAMTS1, ADAMTS2, ADAMTS4, ADH1B, ADH5, ADIRF, AEBP1, AGT, AKAP12, AKR1C3, ALDH1A1, ALDH2, ANG, ANGPTL1, ANGPTL2, ANGPTL4, ANTXR1, ANXA5, APOD, APOLD1, APP, AQP1, ARF4, ARHGAP10, ASS1, AXL, BCL6, BDH2, BMP1, BMP4, BPGM, BRD2, BTF3, BTG2, C12orf75, C1QTNF6, C1R, C1S, C1orf198, C3, C5orf15, C7, CAB39L, CALCOCO1, CALD1, CALU, CAPN6, CAV1, CBLB, CCDC80, CCL2, CD248, CD34, CD59, CDC42EP4, CDC50A, CDH11, CDKN1A, CDO1, CEBPD, CFD, CFH, CHN1, CHRDL1, CILP, CLEC11A, CLIC4, CNIH4, CNN3, COL11A1, COL12A1, COL14A1, COL15A1, COL1A1, COL1A2, COL3A1, COL5A1, COL5A2, COL6A1, COL6A2, COL6A3, COL8A1, COXFA4L2, CPE, CPED1, CPM, CPQ, CPXM1, CRABP2, CRIP1, CRIP2, CRISPLD2, CRTAP, CRYAB, CSRP1, CSRP2, CST3, CTHRC1, CTSF, CTSK, CTTN, CXCL12, CXCL14, CXCL2, CXCL6, CYB5R3, CYBRD1, CYP1B1, CYP27A1, DCN, DDAH1, DDAH2, DDIT3, DHRS3, DIAPH3, DKK3, DPT, DUSP1, DUSP14, EBF1, EBF2, ECHDC2, ECM1, EDNRA, EDNRB, EFEMP1, EGFR, EGR1, EIF1B, ELN, EMP1, ENPP2, EPAS1, EPB41L2, ESD, F10, F2R, F2RL2, FAM114A1, FAM13C, FAP, FBLN1, FBLN2, FBLN5, FBN1, FBXO32, FCGRT, FGF7, FGL2, FHL1, FHL2, FIBIN, FILIP1, FKBP10, FKBP9, FMO2, FMOD, FN1, FNDC3B, FOS, FOSB, FOXO3, FRMD6, FRZB, FXYD6, GABARAPL1, GADD45B, GALNT16, GAS6, GBP1, GEM, GFPT2, GGT5, GJA4, GNAI1, GOLM1, GPC3, GPM6B, GPNMB, GPX3, GREM1, GSN, GSTM2, GSTM5, HAPLN3, HAS2, HEPH, HIF1A, HSD17B11, HSPB1, HSPB6, HSPB8, ICAM1, ID1, ID3, IER2, IER3, IER3IP1, IFI27, IFIT3, IGF1, IGFBP3, IGFBP5, IGFBP6, IGFBP7, IL11RA, IL1R1, IL24, IL6ST, ILK, INHBA, INMT, ISYNA1, ITGA1, ITGA11, ITGA5, ITGB1, ITGB5, ITIH5, ITM2A, ITM2B, ITM2C, JUN, JUNB, KCNE4, KCTD10, KDELR3, KIAA1217, KLF4, LAMA2, LAMB2, LAMP5, LDAF1, LEPR, LGALS1, LGALS3, LMCD1, LMNA, LOX, LOXL1, LOXL3, LRP1, LTBP1, LTBP4, LUM, LY6E, MAMDC2, MAP1B, MAP1LC3C, MARCKS, MATN2, MCAM, MEF2C, MFAP4, MFAP5, MGP, MGST1, MGST3, MMP1, MMP11, MMP19, MMP2, MMP3, MOB3B, MORF4L2, MRPL32, MT1E, MT1M, MT1X, MTUS1, MYC, MYH11, MYH9, MYL6, MYL9, MYLK, MYO1B, MYOC, NDRG2, NDUFS4, NFIA, NFIB, NFKBIA, NFKBIZ, NID1, NPDC1, NPTN, NR4A1, NR4A3, NREP, NT5E, NTRK2, NXF1, OAZ2, OGN, OLFML2A, OLFML3, P4HA2, PCDHGC3, PDGFD, PDGFRA, PDGFRL, PDK4, PDLIM3, PDLIM4, PDLIM7, PDPN, PGF, PGM3, PHLDA1, PHLDA2, PI16, PID1, PIM1, PKIG, PLA2G2A, PLAC9, PLAGL1, PLAT, PLAU, PLAUR, PLBD1, PLOD1, PLOD2, PLSCR4, PLTP, PODN, PON2, POSTN, PPIC, PPP1R10, PPP1R14A, PPP1R15A, PRDM1, PRELP, PRNP, PROS1, PRSS23, PTEN, PTGDS, PTK7, PTP4A3, PTS, PXDN, RAB2A, RAB31, RABAC1, RAMP2, RAP1B, RARRES1, RARRES2, RASD1, RBMS3, RCN1, RCN3, RECK, REEP3, RGS16, RGS3, RGS5, RHOC, RIN2, RNASE4, RND3, RPL10A, RPL14, RPL22, RPS4Y1, RRBP1, RSU1, S100A16, SAT1, SCARA5, SCPEP1, SDC2, SDC4, SEC23A, SEC31A, SELENBP1, SERINC1, SERPINA3, SERPINE1, SERPINF1, SERPINH1, SFRP1, SFRP2, SFRP4, SGCB, SGCE, SGIP1, SLC19A2, SLC39A6, SLC40A1, SLIT3, SLPI, SMIM3, SMOC2, SNAI2, SOCS3, SOD2, SOD3, SPARC, SPARCL1, SPHK1, SPTBN1, SRPX, SRPX2, STARD13, STC1, STEAP1, STEAP2, STOM, SULF1, SULF2, SYNPO2, TAGLN, TCEA3, TDO2, TFPI, TGFBI, TGFBR2, TGFBR3, THBS1, THBS2, THBS4, THY1, TIMP1, TIMP3, TINAGL1, TMEM119, TMEM176A, TMEM176B, TMEM45A, TMT1A, TNC, TNFAIP2, TNFAIP6, TNFRSF12A, TNFRSF21, TPM1, TPM2, TPPP3, TRIB2, TRIP10, TSKU, TWIST1, TWIST2, TWSG1, UAP1, UBA2, VAT1, VCAN, VCL, VIM, VIT, VMP1, WNT5A, YIF1A, ZBTB16, ZFAND5, ZFP36, ZNF460

Column: mmc3.xlsx-Sheet1-CTHRC1
Caption: Multimedia component 3
Genes (520): A2M, ABCA6, ABCA8, ABI3BP, ABL2, ABLIM1, ACTA2, ACTN1, ACVR2A, ADAM12, ADAM33, ADAMTS1, ADAMTS2, ADAMTS4, ADH1B, ADH5, ADIRF, AEBP1, AGT, AKAP12, AKR1C3, ALDH1A1, ALDH2, ANG, ANGPTL1, ANGPTL2, ANGPTL4, ANTXR1, ANXA5, APOD, APOLD1, APP, AQP1, ARF4, ARHGAP10, ASPN, ASS1, AXL, B4GALT1, BCL6, BDH2, BMP1, BMP4, BPGM, BRD2, BTF3, BTG2, C12orf75, C1QTNF6, C1R, C1S, C1orf198, C3, C5orf15, C7, CAB39L, CALCOCO1, CALD1, CALM2, CALU, CAPN6, CAV1, CAVIN3, CBLB, CCDC80, CCL2, CCN1, CCN2, CCN5, CD248, CD302, CD34, CD59, CDC42EP4, CDC50A, CDH11, CDKN1A, CDO1, CEBPD, CFD, CFH, CHN1, CHRDL1, CILP, CLEC11A, CLIC4, CLU, CNIH4, CNN3, COL11A1, COL12A1, COL14A1, COL15A1, COL1A1, COL1A2, COL3A1, COL5A1, COL5A2, COL6A1, COL6A2, COL6A3, COL8A1, COXFA4L2, CPE, CPED1, CPM, CPQ, CPXM1, CRABP2, CRIP1, CRIP2, CRISPLD2, CRTAP, CRYAB, CSRP1, CSRP2, CST3, CTHRC1, CTSF, CTSK, CTTN, CXCL12, CXCL14, CXCL2, CXCL6, CXCL8, CYB5R3, CYBRD1, CYP1B1, CYP27A1, DCN, DDAH1, DDAH2, DDIT3, DDX39B, DHRS3, DIAPH3, DKK3, DPT, DUSP1, DUSP14, EBF1, EBF2, ECHDC2, ECM1, EDNRA, EDNRB, EFEMP1, EGFR, EGR1, EIF1B, ELN, EMP1, ENPP2, EPAS1, EPB41L2, ESD, F10, F2R, F2RL2, FADS1, FAM114A1, FAM13C, FAP, FAXDC2, FBLN1, FBLN2, FBLN5, FBN1, FBXO32, FCGRT, FGF7, FGL2, FHL1, FHL2, FIBIN, FILIP1, FKBP10, FKBP9, FMO2, FMOD, FN1, FNDC3B, FOS, FOSB, FOXO3, FRMD6, FRZB, FXYD6, GABARAPL1, GADD45B, GALNT16, GAS6, GBP1, GEM, GFPT2, GGT5, GJA4, GNAI1, GOLM1, GPC3, GPM6B, GPNMB, GPX3, GREM1, GSN, GSTM2, GSTM5, GUCY1A1, GUCY1B1, H1-0, HAPLN3, HAS2, HEPH, HIF1A, HSD17B11, HSPA1B, HSPB1, HSPB6, HSPB8, HTRA3, ICAM1, ID1, ID3, IER2, IER3, IER3IP1, IFI27, IFIT3, IFITM1, IGF1, IGFBP3, IGFBP5, IGFBP6, IGFBP7, IL11RA, IL1R1, IL24, IL6ST, ILK, INHBA, INMT, IQCN, ISYNA1, ITGA1, ITGA11, ITGA5, ITGB1, ITGB5, ITIH5, ITM2A, ITM2B, ITM2C, JADE1, JUN, JUNB, KCNE4, KCTD10, KDELR3, KIAA1217, KLF4, LAMA2, LAMB2, LAMP5, LDAF1, LEPR, LGALS1, LGALS3, LHFPL6, LMCD1, LMNA, LOX, LOXL1, LOXL2, LOXL3, LRP1, LTBP1, LTBP4, LUM, LY6E, MAMDC2, MAP1B, MAP1LC3C, MARCKS, MATN2, MCAM, MEF2C, MFAP2, MFAP4, MFAP5, MGP, MGST1, MGST3, MMP1, MMP11, MMP19, MMP2, MMP3, MOB3B, MORF4L2, MRPL32, MRPS24, MT1A, MT1E, MT1M, MT1X, MTUS1, MYC, MYH11, MYH9, MYL6, MYL9, MYLK, MYO1B, MYOC, NDRG2, NDUFS4, NFIA, NFIB, NFKBIA, NFKBIZ, NID1, NPDC1, NPTN, NR4A1, NR4A3, NREP, NT5E, NTRK2, NUSAP1, NXF1, OAZ2, OGN, OLFML2A, OLFML3, P3H1, P4HA2, P4HA3, PCDHGC3, PDGFD, PDGFRA, PDGFRL, PDK4, PDLIM3, PDLIM4, PDLIM7, PDPN, PGF, PGM3, PHLDA1, PHLDA2, PI16, PID1, PIM1, PKIG, PLA2G2A, PLAC9, PLAGL1, PLAT, PLAU, PLAUR, PLBD1, PLOD1, PLOD2, PLPP1, PLPP3, PLSCR4, PLTP, PODN, PON2, POSTN, PPIC, PPP1R10, PPP1R14A, PPP1R15A, PRDM1, PRELP, PRNP, PROS1, PRSS23, PTEN, PTGDS, PTK7, PTP4A3, PTS, PXDN, RAB2A, RAB31, RABAC1, RAMP2, RAP1B, RARRES1, RARRES2, RASD1, RBMS3, RCN1, RCN3, RECK, REEP3, RGS16, RGS3, RGS5, RHOC, RIN2, RNASE4, RND3, RPL10A, RPL13A, RPL14, RPL22, RPS4Y1, RRBP1, RSU1, S100A16, SAMHD1, SAT1, SCARA5, SCPEP1, SDC2, SDC4, SEC23A, SEC31A, SELENBP1, SELENOM, SELENOP, SERINC1, SERPINA3, SERPINE1, SERPINF1, SERPINH1, SESN1, SFRP1, SFRP2, SFRP4, SGCB, SGCE, SGIP1, SLC19A2, SLC39A6, SLC40A1, SLIT3, SLPI, SMIM3, SMOC2, SNAI2, SOCS3, SOD2, SOD3, SPARC, SPARCL1, SPART, SPHK1, SPON2, SPTBN1, SRPX, SRPX2, STARD13, STC1, STEAP1, STEAP2, STOM, SULF1, SULF2, SYNPO2, TAGLN, TCEA3, TCEAL9, TDO2, TFPI, TGFBI, TGFBR2, TGFBR3, THBS1, THBS2, THBS4, THY1, TIMP1, TIMP3, TINAGL1, TMEM119, TMEM176A, TMEM176B, TMEM263, TMEM45A, TMT1A, TNC, TNFAIP2, TNFAIP6, TNFRSF12A, TNFRSF21, TNFRSF6B, TNS2, TNXB, TPM1, TPM2, TPM4, TPPP3, TRIB2, TRIP10, TSKU, TWIST1, TWIST2, TWSG1, UAP1, UBA2, UBD, VAT1, VCAN, VCL, VEGFD, VIM, VIT, VMP1, WIPI1, WNT5A, YIF1A, ZBTB16, ZFAND5, ZFP36, ZNF460
